Gene lists read by software from the paper's tables and supplementary files (Rummagene). Names were converted to human gene symbols, whatever the organism studied; row order is not kept.

Genes (192): FIBCD1, FGD5, SLITRK6, SLC6A7, GYS2, GLI2, PCARE, ARAP1, SERPINE1, VWA5B1, MPPED1, TRO, CARD11, XIRP1, LPA, BRINP2, ACVR2A, SF3B2, OPN5, ADAMTS13, KIF18A, TAF1L, KATNIP, HOXB1, THUMPD2, ABCA9, KLHL1, PLEKHG3, KIF17, SLC7A4, TMPO, CD19, LY9, HNF1A, GARIN3, RDH13, SLC16A14, DEPDC5, PDZRN3, KDR, PKP1, FBXL7, CAMK2B, ITGA8, ZNF573, ADGRD2, NR4A2, KCNT1, ZNF229, PXDN, OTOA, ZNF800, GAS2L2, MYH11, CFAP65, ANK2, COL22A1, CDH10, CTNND1, NTNG2, TNR, CUX2, LRRC7, DOCK2, RP1, ADCY7, IQGAP3, NES, RYR2, MYH3, SEPSECS, ITGAM, SIGLEC12, SPG7, COL4A1, RYR1, EGFR, CHRNA4, DCTN1, GREB1L, FAM78A, TMEM201, STK31, ZNF536, SEMA6D, CTTNBP2, ADGRB3, DNMT3B, ABCB1, OCA2, SEZ6L, LAMC3, PXDNL, NLRP13, RB1CC1, ADAMTS16, CCT8L2, RNF43, NALCN, PCDHGA7, SCAPER, ADAMTS12, SLC28A1, NRXN3, KRAS, LRRIQ3, RAD51AP2, TCHH, MDGA2, RBFOX1, DCAF5, SHANK1, ERCC4, ZNF667, POLN, ZAP70, OR2M2, CPS1, CALCR, SCN10A, PLB1, SPOCK3, EPHA3, INSRR, ROBO3, CACNA1E, CD163L1, SATL1, ITGAD, KLK7, RTL1, ZFPM2, NACAD, PRSS38, PAPPA2, BCAN, TPX2, ZNF335, CTNNA2, SIGLEC1, XIRP2, LCT, UBASH3A, COL3A1, ZNF648, ABCC6, ANKRD34C, TP53, OR11L1, UBE3B, COA7, MVK, COL24A1, KLHL32, DNA2, OR10T2, SEMA5B, SLC22A25, OGDHL, MTA2, OR6F1, PCDHGA2, USP48, NPC1L1, SLIT3, ALDH8A1, MYO7B, COL13A1, FCRL3, CDH12, TRPM5, SIGLEC6, VN1R2, LUZP2, NRXN2, CASS4, REDIC1, PLG, NLRP5, NCAN, ADAMTS20, MYO1H, LOXHD1, NLRP10, EGFLAM, PLD5, OR2B11, SYCP2, SP140, MYH13, CPXM2, FCRL1
Column: mmc6.xlsx-Sheet4-Sheet4_Comparison_of_mutations_of_193_genes_in_HPR_and_CR_patients_Results_are_expressed_as_n
Caption: 2010 of the 2637 (76.2%) mutated genes found in WGS were captured and sequenced (**Table S7**)  Table S7Mutations in 2010 genes in 164 non-small cell lung cancers

Genes (13): IRS2, DNAJC15, ATP7B, ARL11, BRCA2, ERCC5, TNFSF13B, LCP1, TNFSF11, RB1, ABCC4, LHFPL6, LIG4
Column: mmc4.xlsx-sheet3-sheet3_copy_number_loss_in_13q12_3_-_q34
Caption: throughout the 14 NSCLC genomes (Fig. S3, Fig. 1 and Table S1, Table S2, **Table S3**)  Table S3Somatic copy number alterations in the patients

Genes (6): TLR10, PPARGC1A, PHOX2B, TLR6, TLR1, RFC1
Column: mmc4.xlsx-sheet4-sheet4_copy_number_loss_in_4p16_1_-_p13
Caption: throughout the 14 NSCLC genomes (Fig. S3, Fig. 1 and Table S1, Table S2, **Table S3**)  Table S3Somatic copy number alterations in the patients

Genes (18): EIF4E, FABP2, NFKB1, PALLD, TLR2, ADH1C, CASP3, FBXW7, RAP1GDS1, MAD2L1, ABCG2, TET2, NEIL3, EGF, FGF2, ADH1B, IL2, SPP1
Column: mmc4.xlsx-sheet5-sheet5_copy_number_loss_in_4q22_1_-_q35_2
Caption: throughout the 14 NSCLC genomes (Fig. S3, Fig. 1 and Table S1, Table S2, **Table S3**)  Table S3Somatic copy number alterations in the patients

Genes (17): RASSF1, TLR9, PRKCD, ATRIP, FOXP1, CTNNB1, FHIT, RARB, GPX1, MITF, MLH1, TREX1, SETD2, CCR5, CCR2, TOP2B, TGFBR2
Column: mmc4.xlsx-sheet6-sheet6_copy_number_loss_in_3p24_3_-_12_2
Caption: throughout the 14 NSCLC genomes (Fig. S3, Fig. 1 and Table S1, Table S2, **Table S3**)  Table S3Somatic copy number alterations in the patients

Genes (35): F5, MCL1, AGT, SLC45A3, IL24, MTR, MDM4, TPR, EXO1, BCL9, FASLG, FCGR2A, NTRK1, FCGR2B, RNASEL, MUC1, PBX1, PTGS2, ELK4, PARP1, SDHC, CDC73, ARNT, TPM3, FCGR3B, IL10, ABL2, CD34, SHC1, CLK2, IL6R, EPHX1, FH, PRCC, FCGR3A
Column: mmc4.xlsx-sheet7-sheet7_copy_number_gain_in_1q21_1_-_q44
Caption: throughout the 14 NSCLC genomes (Fig. S3, Fig. 1 and Table S1, Table S2, **Table S3**)  Table S3Somatic copy number alterations in the patients

Genes (294): NUDT16, CETN2, IGHMBP2, BRCC3, MSH5, POLD3, RPS3, DTX3L, NABP2, POLD2, AXIN2, SMUG1, RECQL4, HMGB2, NHEJ1, XRCC4, ZSWIM7, FAAP20, POLR2D, ERCC2, SPATA22, PCLAF, MLH1, PARPBP, GADD45A, POLG, SPRTN, SLX4, MSH6, POLK, ASCC3, TENT4A, APLF, AHNAK, SMARCA5, YY1, CHEK2, FIGNL1, ERCC4, POLA1, H2AX, OGG1, GTF2H2C, POLR2J, WRN, BRCA1, RFC3, RNF168, CRY2, AP5S1, RAD21L1, RAD21, ATM, CDKN2D, MC1R, NEIL2, APEX1, IER3, WRNIP1, SETMAR, XRCC5, POLR2F, USP47, TERF2IP, MMS22L, RAD1, PALB2, TSSK1B, FANCA, EXO5, CDK9, POLD4, BRCA2, CDCA5, RTEL1, EYA1, TP53BP1, EXO1, RPA3, CCNH, PARP2, MLH3, RFC5, GTF2H5, HMGA1, MNAT1, DTL, MMS19, HMGB1, RFC1, TNP1, ERCC6, VCP, DCLRE1A, POLR2L, NEIL3, POLQ, SFR1, EYA3, TOPORS, SPIDR, POLI, LIG3, POLR2C, BIVM-ERCC5, HUWE1, TP53, ATRX, UVSSA, XPC, SETD2, PMS2, PRMT6, SLX1A, UVRAG, POLR2H, APTX, CCNO, USP1, RAD51, DEK, APBB1, POLR2G, ATXN3, POLB, PPP4C, DNA2, MGMT, GTF2H3, SMC6, RNF8, NSMCE2, MORF4L1, RAD23B, RBBP8, FEN1, PML, BABAM1, UBE2N, RPA4, RAD51D, FANCC, PMS1, FGF10, SLC30A9, RAD52, SWI5, POLR2K, ASF1A, PRKDC, UBR5, DDB1, HMGA2, SMARCAD1, NTHL1, PARP1, MBD4, TRIP13, USP7, XPA, POLR2I, REV1, POLR2B, TDP2, NBN, ERCC1, UBE2V1, TEX15, POLL, RPA1, MUTYH, XRCC1, XRCC2, TP73, RAD54L, SUMO1, MDC1, ALKBH3, ALKBH1, ABL1, XRCC6, GTF2H1, INO80, XAB2, SPO11, HUS1, PARP3, TRIP12, BRIP1, TREX2, DDX1, PDGFRA, PSMD14, TWIST1, POLE2, CHEK1, RAD54B, RAD51C, RUVBL2, RECQL, BAZ1B, MCM9, SIRT1, SOD1, MSH4, ERCC8, MAD2L2, TDP1, CSNK1E, KAT5, ERCC3, GTF2H2, UPF1, SETX, RHNO1, LIG1, RPA2, TDG, CEBPG, GTF2H4, DDB2, ACTR5, MSH3, ZFYVE26, UBE2B, RFC4, RAD51AP1, CIB1, UIMC1, SMC1A, NABP1, ATR, ATP23, ERCC5, TCEA1, NSMCE1, PARP9, NEXMIF, LIG4, NEIL1, CSNK1D, SWSAP1, UNG, FTO, FOXM1, RECQL5, ALKBH2, GADD45G, RAD23A, PRKCG, RAD17, PPP4R2, RAD51B, RFC2, SIRT6, POLR2A, PCNA, POLE, MCM8, ABRAXAS1, TBK1, POLH, FAN1, MSH2, CDK7, TONSL, BLM, SMC5, BABAM2, PNKP, AP5Z1, TRIM28, MPG, BTG2, HMGN1, POLM, WDR33, MGME1, DCLRE1C, REV3L, POLR2E, UBE2V2, RPAIN, RNF169, POLD1, RAD50, TREX1, OTUB1, RAD9A, MRE11, UBE2A, FANCG, TMEM161A, XRCC3
Column: mmc4.xlsx-Sheet8_CNV_of_DNA_repair_genes-sheet8_CNVs_and_mutations_of_DNA_repair_genes_in_the_14_patients
Caption: throughout the 14 NSCLC genomes (Fig. S3, Fig. 1 and Table S1, Table S2, **Table S3**)  Table S3Somatic copy number alterations in the patients

Genes (416): MPPED1, ESRRG, SCUBE1, PARD3B, CHSY1, KATNIP, KCNB1, TSPYL5, GRWD1, KCTD8, CADPS, SORCS3, RSL1D1, SH3TC2, ZNF536, ASPM, C6orf118, RYR2, PDCD1, MRGPRD, PTEN, MTMR12, ALPK2, PRAME, TP53, LRRFIP1, BICRA, ZNF800, ZIC1, CPNE7, CATSPERB, FMO1, CDKN2A, OSMR, KCNQ3, CNOT12, BRINP2, AKR1D1, ITGA8, CHRNA4, TPR, SMG8, CCDC136, IQSEC3, NOTCH1, ADCY6, GRK3, SIGLEC12, RBFOX1, DCTN1, LRRC7, C2CD3, C7, USP13, ZNF667, IMPG1, DPH7, OR4A16, TTN, ZBBX, ZNF318, CNTNAP4, KLHL32, RB1CC1, DNAH11, UROC1, LCP1, OR56B4, LY75, ACTL8, UNC13C, DOT1L, SLC44A5, PLCXD2, MEGF10, BIRC6, SALL1, ABCC6, KLHL25, AKAP8, TNR, CELSR3, PREX1, DYNC2H1, CCDC54, E4F1, JAKMIP1, ADGRB2, NOBOX, SCN10A, KIF1A, THSD7B, DGKI, NXPH2, KRT82, KIF5C, SVEP1, OBSCN, ZIM2, DCHS1, GABRA5, MUC17, MDGA2, MUC5B, CSMD2, GLI2, DLC1, ADGRV1, ATP1A2, ITFG2, FCGRT, HPX, CBY2, BACH2, CTNND2, NLRP10, SIGLEC1, ZNF831, KCNA4, NRXN2, ZNF565, C12orf56, STARD9, ABCC8, CPED1, RIMS2, ANK2, ZNF783, TRAPPC8, ERCC4, KIF21B, FAM234A, MUC16, LRP1B, PTPRQ, LGI1, ZNF229, MYO7B, COL22A1, SAXO5, SYTL2, ALDH1A2, LRRTM4, PCDHGA7, GIMAP8, NLRC5, PIK3CG, FRMPD1, IL10RA, TDRD5, PRELID3A, ITPRID1, TSC22D1, ENTPD2, RYR3, OR2M2, NOL4, NEFH, TNFRSF1B, CWC22, CDH23, ADAMTS16, ERICH3, PLXNA4, CHST1, CLEC2L, ADAMTS13, ADGRB1, PXDNL, TSKS, UNC79, FBN3, FLT1, ELMO1, ZNF521, ZNF469, XIRP2, TMEM132D, ZNF76, RNF213, DICER1, UBE2O, KRAS, SEMA6D, ROBO4, SYNE1, CUX1, AEBP1, MASP2, ASTN1, PCDH15, CSMD1, ANKRD34C, EPRS1, LAMC3, MACC1, PAK1, NLRP13, NCAPD3, OCA2, ADCY2, SCAPER, HMCN1, ADGRA1, GREB1L, UGT2B4, MRGPRX4, VWA5B1, PKHD1L1, SHOX2, SPEG, COL6A5, KCNH2, RYR1, GALNT9, DNAH9, ZFHX4, SEPHS2, PLCB1, LTBP1, NAV3, ACAD9, NF1, SEMA5B, COL13A1, KIAA1755, ARHGAP30, YES1, VWDE, TRIO, SEMA5A, ABCA2, UNC13A, ZNF335, KLRF2, FAT4, TIAM1, GCSAML, KCNV1, IGFN1, EVC2, ADAMTS20, GON4L, BRWD1, ZFAT, NFATC2, UNC5D, CSMD3, DENND5B, USH2A, CACNA1S, UBASH3A, WASF3, CSNK1A1L, PRUNE2, FLNC, OR1L3, VN1R2, POLD1, PAX4, ROBO2, ADAMTS2, TMPO, TARS1, BMP2K, EXT2, TNMD, KCP, IQGAP1, RSF1, ZNF793, RAD51D, PAPPA2, FAM194C, GABRA4, CACNA1E, DRD1, RP1, SPTBN5, FAT3, CCDC171, SPTA1, CUBN, NRXN1, RASGRP2, EPB41L3, KIF17, EML6, EPHA3, COL19A1, ARHGAP24, OTOG, ATF7IP, MKRN3, CLIP3, COPS9, THUMPD2, TRIM68, NPAT, KLHL30, DSCAM, KLC3, APOB, DNMT3B, FAT1, TRPM5, EXOC2, ADAR, PDZRN3, ONECUT2, ZFR2, TRHR, AHNAK, KIAA1549L, MROH2A, DSG3, TMCC3, EYS, PTPRZ1, PDE2A, SVOPL, UBE2Q2, RELN, DNAH3, RTL1, SLC16A14, TLR4, CLIP2, IL12RB1, LAMA1, MUC5AC, COL24A1, NEB, CD163L1, SHANK1, ZNF507, ITGAL, CDH7, DCHS2, COL3A1, XKR6, NACAD, RP1L1, ZDBF2, COL4A1, MYO1H, POM121L2, TBX18, CKAP5, CARD11, COL5A3, SMPDL3A, MMP16, TENM4, DLG2, CFAP61, CHD9, MYT1L, C1orf167, GPD1, TRIM37, EGFR, CACNA2D1, MYH13, LCT, REG1B, NRG3, CDH12, BTBD7, DNA2, LRRC32, MUC19, DDRGK1, ADGRL3, GPR179, CFAP46, SMYD1, UNC80, SCN7A, FGA, PRKCE, DHTKD1, OGDHL, SPOCK3, CPLANE1, ZNF652, C1QTNF8, HIP1, GTF3C1, SIGLEC6, CXCR5, MARCO, SPAG4, CAMK2B, WWTR1, LAMC1, ALMS1, IRF2BPL, MAPKBP1, MYO18B, NCAN, RNF169, CREB3L3, LAMB1, CASKIN1, PEX5L, TSHZ2, DISP3, RBBP6, SHROOM3, PRRC2B, PTPRT, SLITRK3, TENM2, SMARCA5, AK9
Column: mmc5.xlsx-Sheet2-Unnamed_1
Caption: as mutated in at least 2 samples mutated genes per tumor (Fig. 1C and **Table S4**)  Table S4The mutated genes found in whole genome sequencing

Genes (25): C2CD3, BRCA2, COMT, XRCC1, NAT2, EPHX1, CYP2E1, CYP2D6, CYP1B1, GSTP1, RYR1, CHRNA4, CYP1A2, GSTT1, GSTM1, XIRP2, GAPDH, CYP1A1, RYR2, CAT, PRKCE, XRCC3, CYP3A4, CACNA1E, APEX1
Column: mmc1.docx-4-Primer_sequences_used_for_fusion_gene_detection; mmc1.docx-4-Primer_sequences_used_for_fusion_gene_detection_1
Caption: Supplementary materials

Genes (213): OTOA, BCAN, PLEKHG3, CHRNA4, ACVR2A, PXDN, CALCR, NES, KRAS, CPXM2, KDR, LAMC3, MTA2, CDH12, BRINP3, PRKCE, CARD11, SEZ6L, SLC7A4, USP48, ALDH8A1, SCAPER, GLI2, CDH10, SATL1, BRINP2, MPPED1, ERCC4, SPG7, FBXL7, C2CD3, SIGLEC12, HECW1, GYS2, DNMT3B, KLHL32, ADAMTS13, CTNNA2, RTL1, FAM78A, NLRP5, SHANK1, OR2B11, OCA2, ITGAM, TNR, ADGRB3, HGF, CNTNAP5, MYO1H, ITGAX, LY9, SLC6A7, ZNF573, GREB1L, ARAP1, SLC16A14, DEPDC5, DOCK2, PIK3CG, COA7, ADAMTS12, SCN10A, UBE3B, SEMA6D, LPA, ZAP70, ITGAD, NRXN2, MYH13, TMEM201, INSRR, ADGRD2, TPX2, ZFPM2, ANK2, SIGLEC1, TP53, CFAP65, MYH3, POLN, COL3A1, ABCB1, CACNA1S, OR10T2, ZNF800, MYH11, VN1R2, DCAF5, PKP1, PLB1, OR2M2, CASS4, ADAMTS20, KATNIP, CD19, SF3B2, MYO7B, SIGLEC6, IQGAP3, TMPO, GRM1, KIF18A, STK31, RNF43, GALNT9, PXDNL, NLRP13, SERPINE1, OPN5, ASTN2, MDGA2, RDH13, CCT8L2, PRSS38, ABCC6, EGFLAM, ROBO3, LUZP2, PCARE, ADAMTS16, RB1CC1, RP1, LRRTM4, TCHH, KIF17, SLITRK6, KLK7, FCRL3, TSHZ3, ZNF229, VWA5B1, MVK, ITGA8, OR11L1, NLRP10, CNTNAP4, SI, OR4C6, LRRC7, COL4A1, RYR1, ZNF536, HOXB1, CCDC180, LCT, COL24A1, FIBCD1, CACNA2D4, NACAD, NTNG2, SEPSECS, LRRIQ3, RYR2, ZNF667, SYCP2, NCAN, SP140, CTTNBP2, FREM3, SLIT3, REDIC1, GARIN3, ANKRD34C, RBFOX1, ABCA9, COL22A1, SPOCK3, PCDHGA2, PDZRN3, CPS1, RAD51AP2, FGD5, CD163L1, TAF1L, SEMA5B, SLC28A1, ZNF648, CTNND1, HNF1A, XIRP2, CUX2, PLD5, ZNF335, FCRL1, OR6F1, EGFR, THUMPD2, UBASH3A, NR4A2, TRO, GAS2L2, CACNA1E, LOXHD1, ARID1A, NPC1L1, OGDHL, TRPM5, DCTN1, PCDHGA7, CAMK2B, KLHL1, TMEM132C, KCNT1, ADCY7, XIRP1, EPHA3, SLC22A25, NALCN, DNA2, COL13A1, NRXN3, PLG
Column: mmc1.docx-5-Gene
Caption: Supplementary materials

Paper: PMC4534757 (part 2 of 2)
